Gene lists read by software from the paper's tables and supplementary files (Rummagene). Names were converted to human gene symbols, whatever the organism studied; row order is not kept.

Genes (6): ACSL4 GAPDH GPX4 METTL3 SLC7A11 YTHDC2
Column: biomolecules-15-01353.nxml-Table_1-Common_ProteinName

Paper: PMC12564424
